Paper: PMC6757314
Gene lists read by software from the paper's tables and supplementary files (Rummagene). Names were converted to human gene symbols, whatever the organism studied; row order is not kept.

Column: ol-18-04-4048.nxml--Gene_symbol
Caption: family E member 1 (SERPINE1), to be significantly associated with HNSCC OS rate (P<0.05; **Table I**)  Log regression analysis of differently expressed genes with node degree of centrality ≥15COL1A1COL1A2FN1COL2A1COL3A1MMP9COL4A2COL4A1COL5A2COL4A5COL11A1COL7A1COL5A1SPARCCOL6A3SERPINH1COL6A1COL4A6TIMP1SPP1CSF2LUMCOL10A1GNGT1COL27A1ITGA5MMP1CXCL10CENPACOL12A1P4HA3MMP13MMP3POSTNPLK1COL13A1COL22A1FOXM1ACANAURKBKIF2CCDC45PTHLHSERPINE1ITGA11TPX2OASLNID1CXCL9UBE2C
Genes (50): ACAN, AURKB, CDC45, CENPA, COL10A1, COL11A1, COL12A1, COL13A1, COL1A1, COL1A2, COL22A1, COL27A1, COL2A1, COL3A1, COL4A1, COL4A2, COL4A5, COL4A6, COL5A1, COL5A2, COL6A1, COL6A3, COL7A1, CSF2, CXCL10, CXCL9, FN1, FOXM1, GNGT1, ITGA11, ITGA5, KIF2C, LUM, MMP1, MMP13, MMP3, MMP9, NID1, OASL, P4HA3, PLK1, POSTN, PTHLH, SERPINE1, SERPINH1, SPARC, SPP1, TIMP1, TPX2, UBE2C
